Paper: PMC10568487
Source: Rummagene, which extracts columns of genes from supplementary tables. Genes are given as human symbols even where the study used another organism, and not in the table's order.

Column: nihms-1928291.nxml--Antigen
Caption: APOEAPPP202, 205 AT8 (MAPT)GAPDHGFAPIBA1LC3MAP2SORL1 (LR11)SYN1TAU (MAPT)TJP1TUJ1VIMENTINLipidSpot-610CLU
Genes (10): AIF1, APP, MAP1LC3A, GFAP, CLU, MAP2, SYN1, GAPDH, APOE, TJP1
